Paper: PMC8355979
Gene lists read by software from the paper's tables and supplementary files (Rummagene). Names were converted to human gene symbols, whatever the organism studied; row order is not kept.

Column: OMCL2021-6389568.nxml--Gene
Genes (5): SETD2, GAPDH, IL6, TXNIP, IL1B
